Paper: PMC13697152
Gene lists read by software from the paper's tables and supplementary files (Rummagene). Names were converted to human gene symbols, whatever the organism studied; row order is not kept.

Column: v1.xml-Table_I-Gene
Genes (7): PTEN SETD2 KDM5C NF2 PBRM1 VHL BAP1
